Paper: PMC12990316
Gene lists read by software from the paper's tables and supplementary files (Rummagene). Names were converted to human gene symbols, whatever the organism studied; row order is not kept.

Column: v1.xml-TABLE_1-Gene
Genes (6): COL1A1 COL3A1 GJA1 GJA5 SCN5A TNNT2
